Source: Rummagene, which extracts columns of genes from supplementary tables. Genes are given as human symbols even where the study used another organism, and not in the table's order.

Genes (7): AKT1, CFTR, FABP3, GAPDH, LAMP3, SFTPA1, SFTPC
Column: v1.xml-Table_1-Gene

Paper: PMC13760471
